Paper: PMC11211607
Source: Rummagene, which extracts columns of genes from supplementary tables. Genes are given as human symbols even where the study used another organism, and not in the table's order.

Column: fcell-12-1416946.nxml-TABLE_1-DNA-binding_domain
Genes (13): ATF1, CAMTA1, CREB1, DDIT3, DUX4, FLII, NCOA2, PAX3, PAX7, SS18, TFE3, WT1, YAP1

Column: fcell-12-1416946.nxml-TABLE_1-Fusion_partner
Genes (6): ASPSCR1, EWSR1, FOXO1, FUS, VGLL2, WWTR1
